Paper: PMC8264607
Source: Rummagene, which extracts columns of genes from supplementary tables. Genes are given as human symbols even where the study used another organism, and not in the table's order.

Column: mmc1.docx-0-Primer
Caption: Supplementary data 1
Genes (9): CCN2, DEGS1, GAPDH, MMP2, S1PR1, S1PR2, S1PR3, TIMP1, TIMP2
